Source: Rummagene, which extracts columns of genes from supplementary tables. Genes are given as human symbols even where the study used another organism, and not in the table's order.

Genes (6): IL10, IL17A, IL2, IL4, IL6, TNF
Column: 12876_2018_Article_819.nxml--Cytokine
Caption: anti-CD28 did not show any significant change in the amount of IFN-γ, IL-4, IL-6, IL-**1**  Cytokine levels in supernatants of whole-blood CD3+- and CD28+-stimulated cultures from healthy women (n = 14)IL-2IL-4IL-6IL-10TNFIFN-γIL-17

Paper: PMC6003164
